Paper: PMC10949864
Gene lists read by software from the paper's tables and supplementary files (Rummagene). Names were converted to human gene symbols, whatever the organism studied; row order is not kept.

Column: fcell-12-1326231.nxml-TABLE_3-Proton-sensing_GPCRs
Genes (6): GPR132, GPR4, GPR68, GPR65, GPR151, GPR31
